Paper: PMC13623761
Source: Rummagene, which extracts columns of genes from supplementary tables. Genes are given as human symbols even where the study used another organism, and not in the table's order.

Column: v1.xml-Table_1-Code
Genes (10): KRT1 KRT10 KRT14 KRT15 KRT16 KRT3 KRT4 KRT5 KRT7 KRT9
